Paper: PMC3158048
Gene lists read by software from the paper's tables and supplementary files (Rummagene). Names were converted to human gene symbols, whatever the organism studied; row order is not kept.

Column: pgen.1002218.s015.xls-Sheet1-GeneID
Caption: Expression of the RBFOX2 gene increased moderately but significantly by about 15% following EMT (**Table S4**)  Expression levels of RNA-binding proteins. Column1 - The Gene symbol. Column 2 - the RPKM value of the gene in the epithelial (pre-EMT) sample. Column 3 - the RPKM value of the gene in mesenchymal sample. Column 4 (Ratio) - the ratio of RPKM values (Mes/Epi).(XLS)  Click here for additional data file
Genes (843): RBM19, DDX43, ANKHD1, PCBP4, PRKRIP1, TNRC6B, LSM8, PRPF3, XPOT, EIF4E3, CELF4, LIN28A, RPS3, RPUSD4, POLR2C, ZNF239, DKC1, GEMIN5, PPIH, RPL19, WT1, RBMX2, UPF3B, SLC4A1AP, CLASRP, BCAS2, MRPS6, RPP25, DDX25, MYEF2, PUS1, TSEN15, XRN1, EXOSC2, RPL18A, RPL3L, NANOS1, SOX2, MBNL3, SCNM1, CPEB2, TRA2B, LSM2, EIF4G3, DDX39A, SRP54, RPUSD3, SUPT6H, SCAF8, AARS1, SETD1A, EIF5AL1, CCNT1, PHAX, C1D, ESRP1, GTF3A, ELAVL2, RNASET2, DIS3, PUSL1, MRPL12, SRSF4, TRMT1L, EIF3B, CASC3, VIRMA, RBPMS2, DDX41, RAVER1, HNRNPC, RSRC1, PABPC1L2A, TSEN54, PUS7L, PPP1R8, PRPF40A, NCBP2, RBPMS, DCP2, EIF4EBP3, ZFR, SF3B5, POLR2F, SRRM2, IREB2, ELAVL4, OAS2, DIMT1, SRSF10, RPS20, LUC7L3, RBM18, RALYL, SRSF5, RPL8, FARS2, CIRBP, KARS1, RPS3A, RBM12B, ZCRB1, WDR83, SRP72, DDX51, ADARB1, APLP1, RBM26, FUBP1, EIF4E2, SNRNP27, TRMT2A, RBM11, POLR2I, POLR2B, PRMT7, THOC1, MCTS1, POP4, TRIM21, HNRNPA1, SSB, SYNCRIP, RBM4B, TIMM50, DDX6, NAF1, ZNF473, EIF4E1B, ADAD1, HNRNPDL, SMN1, PNPT1, TXNL4B, JMJD6, SF3A1, RBM28, DND1, FAM120A, ADAR, CDC5L, RBMX, PIWIL4, CACTIN, EIF1AY, POLR2J, RPS4Y2, DHX8, DICER1, DHX16, EWSR1, RNMT, LARP6, EXOSC6, SREK1IP1, NOP14, SMNDC1, HNRNPH3, PABPC1L2B, BRCA1, ERAL1, MSI2, THOC3, LSM4, CELF5, EXOSC8, DBR1, AARS2, HDLBP, CPEB1, PABPC1, CD2BP2, ZC3HAV1, TENT2, WBP11, DDX19A, RBM41, ZMAT5, GEMIN8, RBM8A, DCP1A, NIP7, ABT1, RAVER2, EIF2AK2, SRP14, CSTF2, RPL23A, ADARB2, NOL4, RPS7, ILF2, RPS4X, RPL27A, TXNL4A, NUDT16, SRRM1, MOV10L1, RBM24, TARBP1, RBMXL2, SNRPB2, ZNF346, PPARGC1B, EIF2A, SKIC2, PIWIL3, SNRPN, AICDA, DDX20, DHX58, ZFP36L2, MBNL2, RPL30, PRKRA, DDX54, LARP4, PIWIL1, DDX56, ZC3H8, POLR2K, MRPL20, SYNJ1, SF3A3, LSM7, EXOSC10, CSTF3, TRNT1, ANG, EIF2S1, EIF5A2, PCBP3, BTBD2, FARSB, HNRNPA3, RBM39, NOP58, RC3H1, SON, RBMS2, AIMP1, G3BP2, HNRNPH1, AGO2, NR0B1, UHMK1, TSN, DDX19B, PRP4K, POLDIP3, PRPF19, PCBP2, CSTF2T, FBL, MTREX, RPS19, PABPC3, SRP19, RPL11, MARF1, HEXIM1, MEX3C, MRPS5, SNU13, RPL13, PPIG, PNO1, FXR1, SRSF2, SMC1A, FUS, PABPC4, CNOT4, SRSF7, RBM3, RRP9, APOBEC2, PLRG1, ADAT1, RPS16, XAB2, RPL26, LRRC47, PUM1, SF3B6, HNRNPA2B1, KHDRBS2, MSI1, MPHOSPH10, FAU, UPF1, STRBP, ZRANB2, TDRD10, CPSF6, CCAR1, ELAVL3, RPP14, ARL6IP4, DHX9, APOBEC1, SFPQ, STAU1, NABP1, RPL21, PAPOLG, PPP2CA, NPM1, PATL1, DGCR8, MRM3, ZC3H14, SBDS, ZNF74, RBM17, SUPV3L1, PSMA6, RPL3, NOL3, NOP9, ACO1, TUT1, SERBP1, RNPS1, NIFK, RPL24, PPIL4, SRP68, PABPC5, RPL35A, POLR2A, CALR, SNRPG, ALKBH8, NXF1, DDX59, EIF1AD, TRMT1, TSEN34, DDX24, MATR3, AGO4, KHDC1, BARD1, RBM38, SNRPA, TLR7, RBM33, NOL12, PRPF38B, MAGOH, RBM6, TARDBP, FARSA, EXOSC3, ERI1, RBFOX2, A1CF, SUGP1, GEMIN7, ASCC1, NOVA2, JRK, RPL7, YTHDC1, RNASEH2A, TSEN2, RPS5, SNRPE, LARP1, LSM1, HNRNPCL1, RPL10A, RPL35, U2SURP, LIN28B, TIAL1, RTCA, TGS1, PARN, UBR5, APP, NSUN6, EXOSC5, TLR3, PTCD2, RBM44, RBM15B, CPNE1, EPRS1, SRPK1, STRAP, DDX21, RPLP1, EIF4H, PINX1, IFIH1, ISG20, KDM2B, NANOS3, PTBP1, SYNJ2, SNUPN, ILF3, MEX3D, PUM3, CRNKL1, PPP1R10, IGF2BP1, MRPL3, PPP2R1A, RPL38, CPSF4, DDX11, TNRC6A, ATXN1, PPAN, SNW1, DZIP3, PRPF6, JAKMIP1, DUSP11, ZBP1, SNRPD2, DNAJC8, MBNL1, ZFP36, IVNS1ABP, GEMIN6, MRPL23, RPL37, SNRPF, APTX, AUH, POLR2E, PPIE, RPS2, APOBEC3B, RPUSD2, HELZ2, WTAP, APOBEC4, SNRPB, ADAD2, CPSF1, MLH1, ESS2, SCAF11, SNRNP25, ERN1, RPS14, RPL14, BTBD1, LSM6, RPL12, EIF5A, MEX3B, CELF3, FYTTD1, SF3A2, DDX18, RBM34, RPL18, EXOSC1, RBM14, XRN2, HNRNPK, RBM43, RNASEL, SRSF11, GTF2F2, OASL, ATXN2, POLR2H, RPS4Y1, PIWIL2, G3BP1, RPS26, SART3, EXOSC4, NELFE, DDX60, TTC14, NOL8, LRRFIP1, MTPAP, OAS1, TARBP2, RBM15, NUFIP2, RPS15, ARHGEF28, TLR8, METTL1, PTBP3, EXOSC7, U2AF2, SAFB, EIF4E, DDX50, CLNS1A, HEXIM2, RBM42, MRPS7, BAZ2A, PPP4R2, EIF4A2, WBP4, PAIP1, NXF3, CPSF3, EDC3, DDX28, MRPL1, CDK9, DDX31, DDX46, PDCD11, BTBD6, THOC2, U2AF1, TFIP11, TTF2, PDCD4, RBM25, NOVA1, POU5F1, RBM7, RPL34, MRPL44, KHDRBS3, NKRF, NONO, PRPF8, PCBP1, AFF2, PPRC1, RBM46, LGTN, CELF6, LSM3, IGF2BP3, PUF60, RNPC3, ZFR2, NHP2, NUFIP1, HNRNPF, PRMT5, RIGI, RPL39, HNRNPUL1, CSDE1, SURF6, DAZL, TRNAU1AP, ANKRD17, SYF2, QKI, ABCB5, HNRNPH2, ETF1, PRPF38A, WDR77, SRSF9, RCAN3, SUGP2, EIF4B, EEFSEC, LRPPRC, PAPOLA, MBD2, IMP3, AQR, HTATSF1, KRR1, RALY, SF3B2, TNRC6C, SAFB2, LONP1, MRPL16, PA2G4, SNRNP70, APOBEC3F, DHX38, SRSF3, PRPF31, DUS2, DHX15, PNRC2, SNRPD1, HSP90B1, RBM5, SF3B4, SLTM, HNRNPD, RDM1, RPUSD1, USP39, POLR2G, RPS15A, HNRNPU, PRPF40B, HNRNPLL, RNASEH1, RPL31, FXR2, RSL1D1, MTHFSD, SART1, STAU2, SCAF4, UPF3A, SCAF1, IGHMBP2, EFTUD2, SRSF1, RPS18, AGO3, CARS1, CNOT6L, POLR2D, TRUB1, KIN, OAS3, YBX1, FIP1L1, PRPF18, PABPC1L, SRP9, RBMS3, GAR1, ZCCHC17, SF3B3, PURB, DDX42, PPP1R9B, PRPF4, MEX3A, SLBP, SRPK2, TRA2A, RPL6, POLR2L, CPEB4, EIF4G1, ZNF638, RPLP0, SEPSECS, HNRNPA0, DDX55, UPF2, DDX10, RPS11, PABPN1, TLR9, PTBP2, DNAJC17, KHSRP, ZMAT3, SECISBP2, RPL28, SNRNP200, RPS9, LARP7, CAVIN1, AGO1, SNRNP40, CWC15, RPL4, APOBEC3G, TRUB2, RPL36A, SPOP, DDX5, AKAP1, ZRSR2, EIF3G, EARS2, EDC4, EMG1, MAGOHB, RBM27, ALYREF, XPO1, SNRPD3, UNC50, SF3B1, PHF5A, RBM47, THOC6, RPL9, PSPC1, CNOT6, NUDT21, MYOD1, HNRNPR, EIF2S2, MRM1, SRBD1, BOLL, TRIM5, HNRNPL, DPPA5, RPS25, CPEB3, EIF1AX, RPL15, KHDRBS1, PCF11, FUBP3, RBM45, PSMA1, RO60, CELF2, PNN, RAE1, NANOS2, SRSF8, TEP1, LSM11, NUCLEOLIN, RPL29, DDX3X, SLU7, TIA1, PDCD7, ZFP36L1, CELF1, ERN2, THRA, PABPC4L, PAPOLB, DDX1, CLP1, FMR1, RBFOX1, ISY1, GRSF1, RBM12, TDRKH, PYM1, DDX47, SFSWAP, RPL5, MRPL21, SLIRP, RBM22, DHX30, SNRNP48, RPS13, DHX34, RPLP2, PPWD1, RBM10, EXOSC9, WRAP53, SRSF6, SYMPK, RPL22, NSUN2, SSU72, YARS1, XPO5, RP9, SNRPC, RAD51AP1, RBMS1, IGF2BP2, ELAVL1, TAF15, ESRP2, U2AF1L4, RRAGC, RNGTT, RBM23, CSDC2, TRDMT1, PPIL1, LSM5, AGFG1, PRPF39, EIF4A3, SREK1, GEMIN4, LSM10, PPIL3, ZCCHC8, HNRNPAB, SPI1, NEDD4, DDX17, NCBP1, NOL6, YBX2, DDX52, DHX35, METTL3, DIS3L2, LSM14A, THOC5, ZC3H3, TRMU, NOP56, PUS7, DAZAP1, RBM4, CSTF1, SPEN, CPSF2, SF1, RRP7A, FRG1, SNRPA1, RPL41, DDX3Y, PUS3, PPARGC1A, PUM2, CHERP, RNASE4, CRYZ, DDX53, DROSHA, DDX23, BICC1, RPL7A, DIS3L, MRPS17, GTF2F1, DLX2, HNRNPM, MOV10, DDX49, THOC7, CDKN2AIP, THUMPD3, EIF4A1, CDC40, TERT, MAZ, DDX60L

Column: pgen.1002218.s012.xls-SE_MXE-GeneName
Caption: 2% of genes contained an event(s) with a Ψ value change greater than 30% (**Table S1**)  Skipped and Mutually Exclusive alternative splicing events with FDR<0.05 and |ΔΨ|≥0.03. Column 1 marks the type of event: SE-skipped exon, MXE- mutually exclusive exon. Column 2 - Gene symbol. Column 3 – Ensembl Gene ID. Column 4 - the chromosome number where the gene is located. Column 5 - DNA strand on which the gene is encoded. Column 6 - exon coordinates of the flanking and alternative exons: for SE events - <upstream flanking exon>, <alternative exon>, <downstream flanking exon>/<upstream flanking exon>, <downstream flanking exon>; for MXE events - <upstream flanking exon>, <alternative exon 1>, <downstream flanking exon>/<upstream flanking exon>,<alternative exon 2>, <downstream flanking exon>. Column 7 - the Ψ of the alternative event in the epithelial (pre-EMT) sample. Column 8 - the Ψ of the alternative event in the mesenchymal (post-EMT) sample. Column 9 - ΔΨ = Ψ(mes)−Ψ(epi). Column 10 – FDR.(XLS)  Click here for additional data file
Genes (186): TSPAN4, DMWD, BCS1L, ARHGEF11, TMEM18, RNF138, NUMB, STYXL1, TMEM107, PAF1, DOCK9, RELCH, RLIG1, VPS29, DHRS4, PPIE, ZNF584, KIF13A, ABHD12, SPTAN1, B3GALNT1, RAD18, CYRIB, APLP2, HEXA, ODF2L, FIP1L1, STX16, EPSTI1, PBRM1, NIN, MTRES1, TULP4, AP3S1, CLSTN1, MICAL3, ADD3, CEP20, TASOR2, WBP2, SORBS3, PLD3, RPUSD3, RPS24, EVA1A, TOMM40L, ARHGAP17, DEPDC1, ARHGEF1, ZNF283, LMBR1L, NADK, RFX1, SUGP2, ATXN2, PBXIP1, MCOLN3, OFD1, GALNT7, ZC3H11A, MARK3, MTMR2, MTERF4, TMEM132A, RPS2, HCFC1R1, TSPAN14, RNF185, TOP3B, CD44, EXO1, ABCF3, MBNL1, ADARB1, FGFR2, TMEM175, DGUOK, TEAD1, SLC25A22, DAG1, HEG1, HDAC5, CRTC3, PLEKHA1, TRIM5, EPN1, BCL2L12, MATR3, RNF14, RCOR3, DTNB, ALKBH6, FAS, EVI5, CDC25B, HNRNPUL1, UBXN11, NISCH, CELF1, TSC2, SPAG9, ETV1, PLEKHM2, SH3GLB2, STX2, FNBP4, FGFR1, MACROH2A1, HMGCS1, DNM2, ENAH, FBXO38, CIZ1, TRMT1, PLOD2, WSB1, CTNND1, CDK10, ESYT2, FBXL3, OSBPL8, PPFIBP1, SLC37A2, FLNB, CTSD, RBM3, EPB41L1, MED24, MAX, SEC31A, SBF1, SPIN1, WARS1, HMGN1, HACL1, ASXL1, CDK5RAP1, SLC12A9, BAIAP2, RNMT, BBC3, MED15, HM13, NOP16, NFYA, DMAC2, HLA-B, CREM, TBC1D5, SUCO, ENTR1, MTNAP1, ATP5F1C, CSNK1G3, MLPH, ZDHHC20, SULF2, ACTN1, H2AZ2, ENKD1, BBS1, JTB, CREB5, MYOF, EXOC7, ANXA11, DHX35, CDC123, PARL, SYT7, WDR73, SLK, PPP2R3C, GTPBP8, ZFAND5, DAP3, COA1, PLAGL1, USO1, EBPL, PTMA, OSBPL3, PICALM, SCRIB, SLC39A11, PRKRA

Column: pgen.1002218.s012.xls-SE_MXE-ensembl_Gene_ID
Genes (185): MATR3, ENKD1, CDK10, PLD3, H2AZ2, RBM3, PBRM1, SUCO, TMEM132A, USO1, CREB5, PLEKHM2, MCOLN3, SUGP2, MED24, BBC3, EXO1, PLAGL1, TMEM107, EBPL, DHX35, ARHGAP17, CD44, MTNAP1, PICALM, MLPH, COA1, RNMT, MAX, PBXIP1, EVA1A, DAP3, DMWD, PPFIBP1, ENAH, APLP2, WBP2, DHRS4, EVI5, CDC25B, ODF2L, WDR73, CYRIB, RPS2, PLOD2, TRMT1, SLC39A11, RNF14, ANXA11, ARHGEF1, PTMA, MTERF4, TSC2, OFD1, MTMR2, KIF13A, NISCH, PPIE, STX2, FBXO38, CLSTN1, DNM2, RLIG1, HCFC1R1, SBF1, OSBPL3, TULP4, ADARB1, DAG1, FLNB, ACTN1, CEP20, LMBR1L, CSNK1G3, RPUSD3, SLC12A9, SPIN1, ARHGEF11, TMEM18, VPS29, SCRIB, HM13, TEAD1, DOCK9, FAT1, GTPBP8, SYNE4, RELCH, ASXL1, EPSTI1, SPTAN1, STX16, TOP3B, FGFR2, FGFR1, HEG1, GALNT7, MARK3, TSPAN4, OSBPL8, HMGCS1, FBXL3, CRTC3, BBS1, TRIM5, ABCF3, HACL1, CDK5RAP1, FNBP4, CTNND1, SLC37A2, SYT7, ZDHHC20, ADD3, EXOC7, CIZ1, ATP5F1C, BCS1L, DTNB, MED15, WSB1, MACROH2A1, FAS, TASOR2, SH3GLB2, ENTR1, EPB41L1, ABHD12, MBNL1, NIN, CELF1, SORBS3, CTSD, RAD18, SEPTIN6, DGUOK, BCL2L12, DEPDC1, RCOR3, RNF185, MTRES1, NOP16, SEC31A, TOMM40L, SULF2, HDAC5, ZFAND5, MYOF, STYXL1, FIP1L1, WARS1, CDC123, CREM, EPN1, HNRNPUL1, AP3S1, PARL, ESYT2, SLK, PRKRA, NUMB, UBXN11, JTB, ATXN2, PPP2R3C, B3GALNT1, HEXA, ETV1, SLC25A22, NADK, HMGN1, PLEKHA1, RNF138, NFYA, DMAC2, SPAG9, ZC3H11A, TMEM175, TSPAN14, RPS24, BAIAP2, RFX1, PAF1, TBC1D5, ZNF584
